Paper: PMC10657354
Gene lists read by software from the paper's tables and supplementary files (Rummagene). Names were converted to human gene symbols, whatever the organism studied; row order is not kept.

Column: 42003_2023_5558_MOESM3_ESM.xlsx-Fig_S4a-Unnamed_1; 42003_2023_5558_MOESM3_ESM.xlsx-Fig_S4b-Unnamed_1; 42003_2023_5558_MOESM3_ESM.xlsx-Fig_S6a-Unnamed_1
Caption: Supporting Data 1
Genes (5): ACTA2, COL1A1, COL3A1, MYH11, TAGLN

Column: 42003_2023_5558_MOESM3_ESM.xlsx-Fig_S4d-Unnamed_1
Caption: Supporting Data 1
Genes (6): ACTA2, AXIN2, COL1A1, COL3A1, MYH11, TAGLN
